Paper: PMC12109622
Gene lists read by software from the paper's tables and supplementary files (Rummagene). Names were converted to human gene symbols, whatever the organism studied; row order is not kept.

Column: cells-14-00746.nxml-Table_1-Gene_Symbol
Genes (5): ACTB GAPDH MGMT NES SOX2
